Paper: PMC7953732
Source: Rummagene, which extracts columns of genes from supplementary tables. Genes are given as human symbols even where the study used another organism, and not in the table's order.

Column: JEM_20191561.nxml--Gene_name
Caption: of primers were designed and tested for most of the genes as shown in **Table 1**  Sequence of Q-PCR primersDirectionGAPDHACTBNUAK1NUAK2CKAP4COL7A1CTGFCYR61FMN2ABRALATS1LATS2YAPTAZTMSB4XCAPZA1CAPZA2BCAMTLN2ARHGEF17CDH1ACTN2ACTN4ACTN1
Genes (23): ABRA ACTB ACTN1 ACTN2 ACTN4 ARHGEF17 BCAM CAPZA1 CAPZA2 CCN1 CCN2 CDH1 CKAP4 COL7A1 FMN2 GAPDH LATS1 LATS2 NUAK1 NUAK2 TLN2 TMSB4X YAP1

Column: JEM_20191561_TableS1.xlsx-WES_FNDA_Hom-gene
Caption: in the NUAK2 gene (GRCh37/hg19; Chr1: 205,277,780; c.412_433delinsG) was the only candidate variant remaining (**Table S1**)  shows WES of both parents and a proband delineated two neighbor mutations causing in-frame deletion/insertion c.412_433delinsG in the NUAK2 gene  Click here for additional data file
Genes (22): AEN ANOS1 CDH13 CIMIP4 CT55 ELFN2 FLRT2 HIVEP2 LRCH3 MAP7 NUAK2 OBSCN PIGZ PLEKHA6 RASSF2 RFPL2 SERAC1 TBL1X TCIM TFRC TNK2 TSPYL2

Column: JEM_20191561_TableS1.xlsx-WES_FNDA_Het-gene
Genes (102): ABL1 ACOX3 ADAMTS3 ADM AGAP3 ALDH1B1 APBB1 ARAP3 ART1 ASPHD1 ATP1A1 BCR BSN C3 CATSPERG CC2D1A CCNA1 CDKAL1 CELSR3 CFHR1 CHD1 CLUH COL4A4 COL4A6 COL8A2 CORIN CXXC4 DENND11 DNAH5 DNPEP DOP1B DRD1 EIF3E EMILIN1 ERN1 FMNL3 FOXR2 FRMD4A GALNT16 GLG1 HEXIM1 HNF1A HOXD10 HSD3B7 HTR1B IL17C JDP2 KDM5B KIAA1210 KIF20A KNOP1 LCN12 LGALS1 MAGI1 MCRS1 MED22 MIGA2 MRPL39 MUC4 MUC5B NT5M OR10H4 PAK2 PIP5K1C PPP1R16B PRAM1 PRR5L PTPRA REEP6 RFPL4AL1 RIPOR1 RNF213 RP1L1 RSRP1 RUNDC3A RUNX1T1 SAP130 SATB1 SCN10A SCUBE1 SESN2 SHISA5 SIGLEC11 SIN3B SLC35E2B SLC7A3 SOCS7 STARD7 SYMPK TBX10 TCF4 TENT4B TET2 TLX3 TMEM143 TRIM33 TSPYL2 URB1 USP30 VPS13D ZNF431 ZNF687

Column: JEM_20191561_TableS1.xlsx-WES_FNDA_cHet-gene
Genes (41): ABCA4 ABTB2 ACMSD ACTMAP ADAM21 ADAMTS1 ANK3 APBB2 ARMC2 BMPR1B CASR CEP192 CFAP100 CTBP2 DCP1A DNAH1 DNAH17 DOCK10 ELP1 FRYL GPR161 GRM5 IL7R KHSRP MAPKBP1 MEGF11 MRC2 MTMR9 NKAIN2 PDE4A PIK3AP1 PON1 PPFIBP1 SETD2 SLC9C1 TPCN2 TUBGCP5 TUBGCP6 ULK4 VAV2 ZDHHC11

Column: JEM_20191561_TableS1.xlsx-WES_All-gene
Genes (164): ABCA4 ABL1 ABTB2 ACMSD ACOX3 ACTMAP ADAM21 ADAMTS1 ADAMTS3 ADM AEN AGAP3 ALDH1B1 ANK3 ANOS1 APBB1 APBB2 ARAP3 ARMC2 ART1 ASPHD1 ATP1A1 BCR BMPR1B BSN C3 CASR CATSPERG CC2D1A CCNA1 CDH13 CDKAL1 CELSR3 CEP192 CFAP100 CFHR1 CHD1 CIMIP4 CLUH COL4A4 COL4A6 COL8A2 CORIN CT55 CTBP2 CXXC4 DCP1A DENND11 DNAH1 DNAH17 DNAH5 DNPEP DOCK10 DOP1B DRD1 EIF3E ELFN2 ELP1 EMILIN1 ERN1 FLRT2 FMNL3 FOXR2 FRMD4A FRYL GALNT16 GLG1 GPR161 GRM5 HEXIM1 HIVEP2 HNF1A HOXD10 HSD3B7 HTR1B IL17C IL7R JDP2 KDM5B KHSRP KIAA1210 KIF20A KNOP1 LCN12 LGALS1 LRCH3 MAGI1 MAP7 MAPKBP1 MCRS1 MED22 MEGF11 MIGA2 MRC2 MRPL39 MTMR9 MUC4 MUC5B NKAIN2 NT5M NUAK2 OBSCN OR10H4 PAK2 PDE4A PIGZ PIK3AP1 PIP5K1C PLEKHA6 PON1 PPFIBP1 PPP1R16B PRAM1 PRR5L PTPRA RASSF2 REEP6 RFPL2 RFPL4AL1 RIPOR1 RNF213 RP1L1 RSRP1 RUNDC3A RUNX1T1 SAP130 SATB1 SCN10A SCUBE1 SERAC1 SESN2 SETD2 SHISA5 SIGLEC11 SIN3B SLC35E2B SLC7A3 SLC9C1 SOCS7 STARD7 SYMPK TBL1X TBX10 TCF4 TCIM TENT4B TET2 TFRC TLX3 TMEM143 TNK2 TPCN2 TRIM33 TSPYL2 TUBGCP5 TUBGCP6 ULK4 URB1 USP30 VAV2 VPS13D ZDHHC11 ZNF431 ZNF687
